Paper: PMC3436881
Gene lists read by software from the paper's tables and supplementary files (Rummagene). Names were converted to human gene symbols, whatever the organism studied; row order is not kept.

Column: pone.0044267.s009.xls-tt_U12p01-Gene_Symbol
Caption: expression compared to the untreated time-matched control (see supporting information [File S1, S2, S3, **S4**)  Differentially expressed genes in HT1080 cells treated with U0126 for 12 h compared to vehicle treated controls (FDR <0.01). (XLS)  Click here for additional data file
Genes (272): AHNAK USP53 EXPH5 STC1 RIN2 IL6 NUMB EID3 SENP8 PNRC1 ZSCAN31 DUSP5 MRTFA PRSS35 MALT1 TMEM200A KLF2 SLC29A3 PRDM8 RXRA BRINP2 WDFY2 SOCS3 KBTBD8 MOXD1 B3GNT5 CHIC2 HMGA2 GFPT2 PSD4 PER1 LYST MAGEB2 MLKL HBEGF EPHA2 FST FOSL1 GPC1 MAML3 FGF5 CITED2 IGF1R FOXD1 WBP1L SPTLC3 PDCD1LG2 TLCD1 MOSMO CLTCL1 DOCK10 VEGFC MYO10 TMC7 PLAUR MICAL2 MACF1 DENND5B SLC2A3 ARL14 HOXB2 TGFA HRH1 SERTAD4 CTH CCND1 SPRY4 MITF SFR1 ANKH B4GALT6 CDC42EP2 NEDD4L SASH1 RASA3 JAG1 STAMBPL1 FZD7 TLR4 CAPRIN2 FZD8 SMAD9 SNAI1 SLC25A37 PLSCR1 MID1 PALLD GLRX TFAP2C IL1B SH3TC2 ATP2B1 LAMB1 SEMA3A ID2 ETV1 RHEBL1 SLCO4A1 SMAD6 MMP2 PTPRE ASAP2 DBP KIAA1549L NET1 WT1 TPBG NAV3 HHIP PGF CSGALNACT2 SLC20A1 EHD4 MANSC1 S100A16 IL13RA2 RELN STX1A CCRL2 CNIH3 FMNL3 DIO2 TLE4 ZNF570 UHRF2 SPRED1 SLC2A14 PLXNA2 ZNF792 EIF5A2 RBMS2 DNAJC28 ADAM19 CD274 TSPAN14 MSANTD2 NIPAL1 SRGAP1 KLHL12 ZBTB38 PHLDB2 RBMS1 SLC9D1 WWTR1 MCMBP PDLIM5 WNK4 RFTN1 ROS1 RGS4 RASSF8 RGMB BMF SLC12A8 TBC1D2B TMEM51 FBLIM1 SGK1 NLRP3 FRMD4A TMEM204 DOCK9 PRKCD FAM43A ADGRF5 REP15 EIF2B2 BTN3A3 ROBO4 DUSP4 PPFIBP1 SMIM14 CAMKK1 TM4SF1 SVIL SPRED2 EVI2A PRKCE RHOJ PTGR1 TGFBI CSF2RA IFFO2 SERTAD3 MEGF9 BCL2L1 EEPD1 ANTXR2 LAMB3 PXK NREP ATF3 PRNP PTPN22 MCTP1 CHST2 SH2B3 UCN2 SNCAIP LPIN2 SPRY2 PAG1 DOCK4 PIK3CG FUT8 PTPN12 SLC2A12 LRRFIP1 RASSF3 MRGPRX4 NKX3-1 ID3 RND3 INPP5F FMNL2 SOCS2 DNMBP TNFAIP3 ARID5B PHC2 KANSL1L HRH2 CXCL8 FHOD3 NR3C1 HHIPL2 NAMPT S1PR1 HAS2 C3AR1 FLVCR2 EMP1 PTCH1 TRIB1 ARHGAP22 PODXL EPHX4 TGFB3 ELK3 TGFBR2 RDH12 ACP7 ATOH8 SDCCAG8 MBNL2 MCL1 IL1A FHIP1A BRD8 TOP1 ETV5 SEMA7A IL4R NXPE3 CDH18 STARD13 EHD1 VNN1 ANOS1 STK17B PXN SLC8B1 SMURF2 CDKN1B ADAMTS9 IER3 LTBP2 AOAH SH3PXD2A DACT1 ESM1 HIVEP3

Column: pone.0044267.s010.xls-ttUI6p01-Gene_Symbol
Caption: compared to the untreated time-matched control (see supporting information [File S1, S2, S3, S4, **S5**)  Differentially expressed genes in HT1080 cells treated with IFN and U0126 for 6 h compared to vehicle treated controls (FDR <0.01). (XLS)  Click here for additional data file
Genes (1068): DR1 DISP1 S100A16 RNF125 ID3 CHST2 MPP4 PGF PITPNC1 AASS FZD2 MYO18B MID1 PARP12 PCYT2 DAP ATP2B1 CAPN2 GJA1 POLA1 MARS2 FHDC1 COL27A1 ST3GAL6 UBE2L6 SGMS2 XRCC2 PRSS35 CLIC1 THSD4 OGFRL1 EHD4 FBXO15 DSCC1 NXT1 DLG1 PGM2 FANCB SEMA7A TOM1 FRMD4A EVI2A CUZD1 DOCK5 CPE PRNP KRT18 POLR1E RGMB PASK ITGA2 ITGB3 CBFB CXXC5 CCNG2 CENPV MDK GSTK1 WDFY2 ME1 GRAMD2B PHC2 ETFRF1 ARHGEF10 BAZ2B PTPN12 CXCL11 MLLT11 IFI35 SHISA4 F2R PDE4DIP SDCCAG8 TGFBR2 RIF1 PCDH9 RBBP8 TMEM140 EIF5A2 ALS2 RAB27A PGM2L1 EFR3A ATL3 RFC4 SLC25A18 KCNC4 PAG1 HMGA2 SLC5A3 INPP5A TGFB3 LAMC2 SH2D1B CAMKK1 KCNN4 ASAP3 TRIM14 ACP7 ABCF3 RNF115 HELZ2 RASSF3 IFITM3 SRPK1 LRRFIP1 PDGFRL HBEGF NAMPT MRAS SLC46A3 MIER2 EPB41L4B DGLUCY LGALS9 SOX12 MAN2B2 UCN2 PKP4 GBP2 ORC6 GLRX KANSL1L G6PD NET1 MCMBP NXPE3 NMRK1 SLC16A1 ARHGAP10 IFI16 IFT81 FERMT1 ZER1 MAP2 PLEKHF1 CRIM1 CHMP1B LMNB1 CROT CEP126 HERC6 RPA2 HELLS RHOBTB1 MCTP1 NKX3-1 ALPK1 AGPAT5 PRICKLE2 MILR1 BCL2L1 SMARCD3 CHAF1B HRH1 PRKCD FAM111B HMOX1 MALT1 CASP10 KIF23 SMAD6 SLC25A15 GCLC GNA12 DUSP5 PARP14 RRP1B STON2 CCP110 TLR3 TOMM40 ARHGAP22 VMAC TRAFD1 EHD1 RASA2 BSDC1 PROSER2 C4orf46 LPAR1 SLC16A13 MMP7 TCF19 JAG1 TOB1 AUNIP PLCD1 KCNAB2 TMEM158 CYRIA ZMAT2 NCAPD3 ZSCAN31 USP18 HIVEP3 WBP1L SPIN4 DDIAS MCM2 KIAA1549L BRCA1 EPN2 GFPT2 MYO10 SSR3 DDX60L BCKDHB TMEM156 SPTAN1 HSPA14 CREB3L1 HRH2 IFI44 PRKAB2 NEMP2 SESTD1 KBTBD8 PSMB9 DUSP16 SFXN1 MAGED2 LSM11 DKC1 PTPRE KRT222 BTN3A1 TSPAN14 SLC12A8 NPAS2 PARP9 CCNE2 ODAD2 ZDHHC1 CCDC92 PXDN SHOC1 YPEL2 EPHA2 JHY HOXB2 NIP7 C1orf21 C1S TLR4 CCN2 HNRNPF TM4SF18 BCL2 ATXN1 CLMP CHAF1A MCM4 CTSK SMAD9 TGFBR3 DYNC2LI1 ZFP90 SLC7A2 ZNF570 BRINP2 CLTCL1 KEAP1 PDLIM5 FADS3 STAT1 TM4SF1 EFCAB7 JUNB IL17RC NBEAL2 NIBAN2 CTH ARHGEF2 CHRM3 TXNRD1 PLXNA1 EME1 TMC7 WDR76 RXRA LPXN ZMYND12 ARL4D TAGLN3 ANKS6 NUMBL EPHX1 PDGFRB ANOS1 ARAP2 MRTO4 WWTR1 LYAR DSTYK KDM6B DIAPH1 WASHC3 ITGA5 SPATA7 PIK3C2B CFAP36 HDAC6 PPFIBP1 CORO2B BCLAF3 SLC2A3 HLA-F OAS3 STING1 MAP7D3 MANSC1 FIGNL1 HMG20B TEAD4 STEAP3 MACF1 RNF24 MSH6 SWT1 RFTN1 HHIP PREX1 BCL2L11 FST BRI3BP SRGAP1 DNMBP ROBO4 NUP85 SCML2 ZKSCAN3 CDT1 ING2 POLR3GL NPR2 RSPH3 SLFN5 TPCN1 VRK3 SH2B3 EIF3A MCL1 RFX5 UBA7 ARRDC3 OSBPL7 ASF1B TGFA EAPP CRY1 C3orf70 YPEL5 SYTL2 TMEM204 DOCK4 CDC42EP2 MRTFA SLC50A1 ATOH8 CHMP5 MAPKAP1 E2F1 MOSPD1 PDE10A OSBPL6 DENND5B AHNAK SNX24 CEP76 MOXD1 XAF1 MAP3K5 CDCA7 RFWD3 SLC35D2 FMNL3 LGALS3BP GPC1 MET CTDSPL FAT4 ZEB1 CDH18 DOCK9 LRRC8C ABHD17C DVL2 SLC16A4 RAD51AP1 LIAT1 DACT1 DLX1 PHF11 CIP2A USP7 DOK4 OBI1 MCM10 PSME1 BMAL2 TRIM16 POLQ SLC19A1 SP100 VEGFA FOXO4 MYB IFI30 THBS1 SLBP TRIM22 MND1 MTMR3 CPA4 APOL1 SGK1 TKT F2RL2 CBLN3 PLAC8 STC1 PLXNC1 TPBG ADGRF5 RAD18 MICAL2 MLKL CCND1 SCG5 CITED2 FZD8 PSD3 NMI ABTB3 BTN2A2 TIFA NLRC5 SH3PXD2A ETV4 GNS EEPD1 HIF1A PXK ARMC9 ORC1 LTBP1 CHML RWDD2A SAMD5 ARHGEF6 FTH1 PPRC1 E2F8 PBXIP1 COQ8B PRAME ISG15 FAM149B1 PLXNA4 RPA1 CCDC15 IL13RA2 PHACTR2 FGF1 BTN3A2 NEDD4L SLC29A1 CHMP7 CBLB GJB2 LAP3 RTKN SMTN MCM6 EMP1 ACOT9 WWC1 ERV3-1 LIPA KDM5B GALNT6 KDM4A CNKSR2 TRIO ZNF385B PSME2 KLHL42 CSRP1 PC GINS4 RBL1 TMPO DLG5 BCAP29 SLC20A1 H2BC14 HHIPL2 NECTIN1 NFE2L3 RNF152 RASA3 SGTA GLIPR1L2 SERTAD3 IPO5 TEAD1 TP53 VNN1 LAMB3 E2F2 PNRC1 RIBC2 ELK3 SLC37A1 SMCO4 PRIM1 IL6 DNER UHRF1 UHRF2 CHEK1 SMPX VRK1 CTSE STX17 ATAD5 TOP1 DBP SLC29A3 TAPBP MAGI1 NAV3 SEMA4D POLA2 ARL14 IRF9 AGBL2 OSBPL9 ZNF804A RAET1E BEX1 PSMB8 FBLIM1 SH2D4A JARID2 ITPKC SASH1 RHOBTB3 SAMD3 LANCL3 LMO7 PRKD3 PEX13 NPAT CERS4 KLF2 GPR162 RSAD2 SMYD3 DCLK2 B3GALT5 TRPV2 MXD4 PHF5A CASP1 GSTCD INPP4B TINF2 NRIP3 ORAI3 DIAPH3 DNAJB2 CERK C1orf56 ZNF551 B2M DCBLD2 ATOSA PHLDB2 CDKN1B FOXA2 BMF SFR1 PAK1 SMURF2 SLC2A12 RDH12 ARID5B AOPEP SAMD9 TMEM163 ZNF425 RAD51D ATP2B4 FKBP7 C1QTNF6 IFIT1 LSMEM1 APH1B BTBD3 UNC93B1 PSORS1C1 EML4 CCNE1 PTK2 NUP58 FOSL1 DHX33 MCM3 GABRA6 STXBP4 FMN1 IFI6 HDAC5 ISG20L2 B3GNT5 TAF5 SNAI1 PIK3R3 CHST15 INPP5F PTPDC1 UNC13C EFNB2 MCFD2 VPS8 SQSTM1 NOL9 BARD1 DNAJC28 CHD3 COL6A3 PLXNA2 RRM2 SH3RF1 NLRP3 CMTM4 STK17B VEPH1 PBX1 WNK4 ADGRA3 GINS1 SVIP SPRED2 NREP PARP10 SIPA1L3 EML5 ANKRD44 OSMR TMEM200A HYCC1 RFC5 SLC9A9 WDR5 USP31 C1R DBT ZFAND5 CDCA4 PLAUR ECT2 ULK1 PLEKHA2 PIR CD44 ATP6V0D2 SCN2A IL10RB CDS1 NOP14 SEH1L ATP8B4 EPHX4 MTMR1 CENPK GINS3 HERC5 RHEBL1 CENPQ MX1 CCDC102B PXN TSPYL2 DCLRE1A SMYD4 LAS1L PRKCE RTP4 DGCR8 ING4 SMIM14 GMNN RBMS2 ZNF197 ITM2B ZMYND19 ALDH1L1 ACD SLC25A19 CD109 FGF5 SLC6A6 EGFR SNCAIP RELN WT1 ICMT ZSCAN2 SERTAD4 FAM111A THBS3 PLSCR1 PIGP PDLIM1 NFIL3 TPD52L2 RAB31 ACO1 TCP11L2 LACTB TDRD7 FAM107B HEPH TBC1D2 CMTR1 NTM CDCA7L CXCL8 SH3TC2 RAB9A ANKH MSN PTGFRN TAP1 SLCO4A1 IDH1 EXPH5 MACIR ITGA6 NF2 IL1B SENP8 ZKSCAN1 TLCD1 REL CDC25A HTRA1 CRABP2 NCEH1 TMEM63B JUND WHRN ADAM19 JCAD PEAR1 GBP3 JPH1 MAMLD1 GABARAPL1 USP1 SVIL ZFP36 DUSP10 GEMIN4 FRMD3 CGAS LRR1 DUSP7 LGMN ESM1 SLC43A3 IFI27 STAT6 ZNF226 VPS39 TNFRSF10B TMUB2 RASGRP3 LYST ID2 FHIP1A IDNK CDC7 MFSD12 LMBR1L BLM EID3 MOB3B DDIT4 TP53BP1 HAUS8 BEX3 TEX30 EXO1 KYNU USP53 TGFBI IFT43 SLC12A2 EPHB1 GIMAP2 ATP10D SLC1A3 GRIN2A PDSS1 HMGN3 STAMBPL1 ENO3 PPARD SAMD9L KLF5 FLVCR2 CNP PTCH1 PBX3 MYO19 KLHL12 RNF145 ZNF367 SP110 CTSO APOL6 DHX58 TTLL1 NUFIP1 RFC3 RAB26 DTL MEX3C IFITM1 WDR25 PIK3CG CDC6 BTN3A3 SLC39A8 GINS2 VLDLR TFAP2C VKORC1L1 PIAS3 SLC8A1 FBXO32 SHISA5 GSTA4 MAP4K4 SLC37A3 ZNF608 FLRT3 PRRT2 DDX60 DNPEP NEU1 PTGR1 SPRY2 CD274 NSD2 CHRNA5 ETV5 HAUS6 SLC33A2 TLE4 MSH2 MBNL2 URB2 CENPL BEND3 KMT5A MOSMO RMI1 AKAP1 GPNMB UAP1 CHIC2 OAS2 STARD13 IFIT3 FHOD3 H2AC4 MMS22L PIGW CXCL10 WDHD1 ACSF2 B4GALT6 TGM5 RPL27A RNF103 CLSPN DAAM1 NUP155 IL1A EIF2AK2 BDH2 CD59 ZNF473 ZFYVE1 TNFRSF9 KLHL3 ARSJ SOCS3 MAT2A CNIH3 HDHD3 TNIK DNA2 DHRS13 NEMP1 FTL ZDHHC6 SLC25A37 TGFBR1 RFC2 PRPF4 ADAR BMP1 GCA AMOTL1 ANTXR2 FSTL3 PVR HAS2 STAT2 DOCK10 MAPK8 MRGPRX4 NR3C1 CEBPG IGF1R UBIAD1 ATAD2 REP15 OAS1 TOPBP1 TUBA1A SOCS2 RSRP1 PRDM8 SUOX PER1 TBC1D17 LY6E SACS TSPAN9 NECTIN3 PTGFR UNG CSTPP1 RIN2 ABHD4 ZFYVE28 MAP1A AGO2 RAD51 IFI44L USP36 SPRY4 RNF168 FOXD1 GSTT1 NADSYN1 KDSR MXI1 CDK6 ACOT13 NRXN3 NFKBIA EIF2B2 TOX2 TSPAN5 MTSS2 IFTAP ETV1 CTPS1 SPAG1 ADA MOV10 ASF1A GALT AATF SPTLC3 TGFB1 AKAP12 AOAH E2F7 KIAA0930 BAZ1B RRM1 PODXL NRP1 NUP205 LTBP2 GDPD5 MPRIP SYNC SCARB2 CD276 SAMD15 TBC1D19 BATF3 PCMTD1 EFHD2 SPRED1 APOBEC3F FUT8 NQO1 MX2 ABHD11 MGST3 NUPR1 MMP2 ECE1 RIT1 SIDT2 IL1RAP MSANTD2 SPRED3 CSF2RA COL13A1 ADAMTS16 ERI1 MANBA AKR1B10 ODC1 HFE RUFY3 RASSF8 BTG3 STX1A VAV2 ABLIM3 PLEKHG4 STAP2 CYP2J2 PDRG1 RASEF GCNT3 H4C2 CLMN ATP13A3 CDCA5 DNAJB4 CENPU TSPAN31 MR1 IL4R ARSL AIM2 HNRNPA0 IFIH1 SMCHD1 POLD3 IL17RD PALLD ADCY1 OTULINL PCTP TRIB1 FANCE DUSP4 KIF21B ATAT1 OSBP2 SEMA3A RAD54B FZD7

Column: pone.0044267.s006.xls-ttI6p01-Gene_Symbol
Caption: genes with statistically increased expression compared to the untreated time-matched control (see supporting information [**File S1**)  Differentially expressed genes in HT1080 cells treated with IFN for 6 h compared to vehicle treated controls (FDR <0.01). (XLS)  Click here for additional data file
Genes (62): IFI6 IFI35 TLR3 TAP1 HLA-F HERC5 PSMB8 DDX60 SAMD9L IFI27 CERK PLSCR1 LY6E SAMD9 SCARB2 STAT2 CMTR1 C1R OAS2 IRF9 STAT1 PARP9 PSMB9 GCA IFI44L CHMP5 IFITM1 LAP3 TDRD7 HERC6 IFIH1 OAS1 PARP12 PHF11 DHX58 ISG15 RASGRP3 CYP2J2 IFIT1 ADAR EIF2AK2 CMPK2 GBP3 LGALS3BP CASP1 CXCL11 NMI SP100 IFITM3 XAF1 UBE2L6 NFIX SP110 USP18 MX1 TRIM22 OAS3 MX2 APOL6 PARP14 TMEM62 DDX60L

Column: pone.0044267.s003.docx-0-Gene_Symbol
Caption: found 111 genes at 6 hours (Table S1) and 135 genes at 12 hours (**Table S2**)  List of 135 genes significantly upregulated (FDR<0.01) in HT1080 cells treated with both IFN and U016, but not with IFN alone or U0126 alone, for 12 hours. (DOCX)  Click here for additional data file
Genes (99): FAM76A IFI44 NFIL3 ELF1 DUSP10 ALPK1 GALT APOLD1 RPS6KC1 MMP7 CNP FMR1 IFI30 DNAJB4 WHAMM BTN3A2 TMEM229B TRAFD1 RNF115 WDR25 PHACTR4 APOBEC3F EFR3A STX17 SCARB2 DGLUCY KIAA1217 FMO5 AOPEP SIDT1 HMG20B PSME1 DNPEP PIK3R3 HLA-DOB SWT1 GMPR LIPA MASTL MOV10 FBXO32 STARD4 TRIM56 IL15 RNF122 UNC13C KIF13A ATP10D ZKSCAN3 NUB1 CCDC77 FBXO15 IFIT2 SLC16A4 ZCCHC2 SHOX2 HFE CASP10 DUSP16 IL22RA1 EAPP CASP7 TAPBP TLK2 RBM43 C1S GTPBP2 MAP2 SLC30A4 BTC IDO1 CD109 HDAC6 DHRS9 RUBCN CALCOCO2 MFSD12 GPBP1 JADE2 ZFYVE26 CD5L MMP13 MAK LNPEP SLC41A2 VAMP1 DDIT4 BTN3A1 DNAJC6 LGMN GLT8D2 STIMATE SYNPO2 PRKD2 OTUD7B SLC6A9 MYO18B ARRDC3 SP140L

Column: pone.0044267.s012.xls-tt_SOV3_I6_csv-Gene_Symbol
Caption: the untreated time-matched control (see supporting information [File S1, S2, S3, S4, S5, S6, **S7**)  Differentially expressed genes in SKOV3 cells treated with IFN 6 h compared to vehicle treated controls (FDR <0.01). (XLS)  Click here for additional data file
Genes (221): NUDCD1 STEAP1 NAV1 TNFSF13B CCR1 HELZ2 TMEM140 STX11 IDO1 TAP1 IFIT1 PARP14 MILR1 CD40 IFI44L TRIM14 OR52N4 RNF152 HAPLN3 IRF7 GIMAP2 TDRD7 PDZD2 RNF19B PXDC1 IFIH1 PLAUR IFI35 MOV10 CXorf38 OAS2 RIPK2 SLC25A28 OAS1 NMI OGFR NAP1L3 MEGF9 GBP3 JAK2 ZC3HAV1 PSME2 RPS6KC1 VEGFC LONRF2 GBP4 BTN3A1 TMEM92 UBE2L6 PARP12 CXCL10 ANXA2R NCF2 IFI44 SAMD9L ERAP2 SQOR IRF9 TLR3 MST1R LAMP3 IFIT3 UNC93B1 UBA7 APOL6 IRF1 PARP9 CXCL11 GTPBP1 EHD4 EPHA7 RHBDF2 TRIM38 ZFYVE26 N4BP1 CMTR1 ARRDC4 IFI30 SAT1 PLAAT2 SAMD9 CASP4 HSH2D APOL2 NAPA RAB27B PARP8 SOCS1 CD68 IFIT5 CASP1 PLXNA2 ZNFX1 HAVCR1 EIF2AK2 SHISA5 HERC5 PDCD1LG2 ITGA6 XAF1 PABIR3 SACK1B DDX60 DCLRE1C XRN1 PSMB9 EDNRA ETV6 PARP10 TRAFD1 APOBEC3G SP140L MSRB1 TLR2 APOL3 MAP2 RIGI GMPR CASP7 MLKL OASL IFI16 ELF1 GLRX ATP10A STAT1 THEMIS2 CD274 GABRE PRR16 C4orf33 LAP3 SPATS2L DGLUCY RTP4 CD200 CERK TRIM22 PLEKHA4 TMEM62 DHRS2 ANGPTL1 CCNA1 CAMK2D PHF11 STAT2 ADGRA3 TRIM5 SP110 APOBEC3F ETS2 TRIM69 IL15RA PRKD2 GBP5 SP100 BTN3A3 IFI27 BTN3A2 FBXO6 ACSL5 IFIT2 SPART HERC6 SLC45A4 NLRC5 TNFSF10 BATF2 NT5C3A IFITM1 LGALS9 RSAD2 TTC39B EPSTI1 CMPK2 ADAR FAR2 PLSCR1 OPTN RASGRP3 LY6E NT5E RDH10 NUB1 SLCO1B1 GTPBP2 DDX60L SERPING1 IL7 TNFRSF10A FAP ZNF618 CD47 SLFN5 NAMPT CCDC68 PNPT1 APOL1 WARS1 TRIM21 PML AIM2 XDH IRF2 KIAA1217 DAPP1 USP18 CTSS OAS3 MX1 MYD88 CFAP54 DHX58 CNP ISG15 KCTD14 IFI6 ISG20 MX2 DNPEP ITGA2

Column: pone.0044267.s008.xls-ttU6p01-Gene_Symbol
Caption: increased expression compared to the untreated time-matched control (see supporting information [File S1, S2, **S3**)  Differentially expressed genes in HT1080 cells treated with U0126 for 6 h compared to vehicle treated controls (FDR <0.01). (XLS)  Click here for additional data file
Genes (919): AOPEP POP7 C1orf56 TXNRD1 ADGRF5 DENND2B KDM4A CHRM3 ALDH1L1 SH3TC2 ING2 GPC1 TMC7 MMP7 NF2 CACNB3 NFE2L3 NRXN3 ZNF528 DIAPH1 TRIM16 CCNE2 HMGA2 FBXO15 RAB31 FGF5 NR3C1 RIN2 SLC25A37 SLC29A1 RFX5 ATOSA PGM2L1 ZNF76 TSPYL2 CDKN1B RSRP1 LIAT1 KLHL42 SIDT2 EDIL3 HMG20B UCN2 C16orf46 BCL2A1 WBP1L DGLUCY PPRC1 UHRF2 UROS UBIAD1 MCM10 RBL1 PCTP SMYD4 MOXD1 AKR1B10 CAPN2 LIPA CD274 TCF19 CENPL NPR2 TOPBP1 SVIP FSTL3 CDC7 RXRA SMYD3 NUMBL SWT1 THSD4 STEAP3 IL13RA2 F2RL2 TOX2 BAZ1B CCNG2 FTL CORO2B BACE1 B3GNT5 RFWD3 MYB USP1 SUOX CENPV FLRT3 PDZD2 ATAD2 RFC3 BCAP29 MANBA PVR ID2 GCLC ITGB3 JHY TP53INP1 FOXD1 CD109 DSTYK ZMYND19 SPAG16 SLC12A8 ATF3 PEX11A ITGA6 ELAPOR2 CCN2 RFTN1 TFAP2C AOAH IRF9 RGS4 REL KIF13A SLC2A12 MYO18B IFT81 ACSF2 BDH2 MOSMO LYPD6B RAB26 TP53BP1 SNX29 PTK2 LAMB3 RPA2 ADAMTS16 AGO2 CDCA5 WNK4 CASP9 SMTN NAV3 KLHL3 CCDC28A JPH1 HSD11B1 ZFP90 RHOBTB3 DENND5B CYRIA FTH1 FHIP1A PDE7B IL1RAP NREP FGGY EFHD2 MPP4 PGF CTH KLHL12 PAK1 GINS3 PDSS1 KCTD12 CBLN3 AATF TMEM156 ADGRL4 FHOD3 EEPD1 ROBO4 ZNF581 DEGS1 RNF152 CPA4 LPIN2 IL17RC H2AC4 DYSF XRCC2 CHST2 MARS2 NOL9 EHD4 PCMTD1 KCNAB2 BRINP2 TMEM201 ACOT13 PRKCA NKX3-1 KYNU PHC2 MEX3C SPRY4 CDCA4 CSF2RA CLMN PHF5A COL6A3 AGTPBP1 UBE2T CDC25A HSD17B2 PCDHB14 TM4SF18 YIPF1 MAP1A SDSL ARHGEF10 FAM81A MAP3K5 ZNF425 TMEM158 RMI2 ALS2 SH3PXD2A RRM2 HDAC6 PIGP TRAFD1 CNKSR3 NEDD4L PDK2 NBEA RAD51AP1 FOSL1 DVL2 CRIM1 ATP10D NDRG2 G6PD EIF2B2 DCBLD2 UHRF1 SH3RF1 TKT FHDC1 PRKCE PHYH GRIN2A GATB TMEM204 TEAD1 FAM149B1 PRDM8 MR1 INPP4B STX1A TNS3 FRMD3 POLA2 VEPH1 KDM6B TCAIM HRH2 TLR4 POLA1 PTCH1 CREB3L1 SLC9A9 PLAUR RBMS2 STARD13 TGFA UNG KIAA0930 STON2 C1QTNF6 H2BC14 MRGPRX4 ZFYVE1 PNPLA6 DTL MILR1 OTULINL DUSP10 FGF1 VNN1 ETV5 VLDLR PRICKLE2 GRAMD2B SERTAD3 GJB2 TGFB3 NCALD BEND6 ZMYND12 DCLK2 LANCL3 SQSTM1 ENAH EHD1 TBC1D17 OBI1 LACTB PITPNC1 EVI2A HDAC5 ARSJ TAGLN3 ARHGEF6 CFAP36 BCL2L1 EXOC2 DNM1 TBC1D19 POLR1E C4orf46 RETREG2 HIVEP3 RASSF8 S100A16 BSDC1 BEX1 EXOC6B CRY1 CDH18 ZNF516 FADS3 GSTT1 KCNC4 SERTAD4 GPR162 CHAF1A ABTB3 TUFT1 USP53 UAP1 PPFIBP1 RGMB TSPAN5 TOB1 PHYKPL C3orf70 SMIM14 SNAI1 SHISA4 DENND2C CXCL8 TENM1 ROS1 MGST3 CLIC1 CDC42EP2 WWTR1 HAS2 ATOH8 PHACTR2 LTBP2 ADCY1 ERV3-1 CD44 PRKCD MANSC1 GABRA6 SVIL EPHB1 EFCAB7 CCDC15 ZNF551 MYLK SFXN1 SPRED2 LTBP1 JUNB ARSL TTC29 JUND ORC6 DNMBP FZD7 ORAI3 BMP1 SLC7A2 POLR3GL SH2D4A ATP6V0D2 LAMC2 LURAP1L GLRX MCM2 RWDD2A ZIC5 RARG PTGR1 ATAD5 PIAS3 NPAT KLF5 NUP58 CHD3 HSD17B8 SIAH2 WDR19 FBXO32 USP19 ANK3 NTM KEAP1 CCDC102B WT1 EED TGFBR3 RHOBTB1 ZDHHC1 XDH ARRDC3 SLC25A1 MCM4 NDFIP2 KMT5A EXPH5 CLASP1 CITED2 DOCK4 CENPK ITGA2 NPAS2 KBTBD8 ARHGEF17 MEGF9 GALNT2 OSBPL9 PGM2 HHIPL2 POLQ VPS8 KLF2 NET1 HELLS IFTAP CTPS1 SENP8 ZER1 IL4R KRT222 RAET1E TLE4 GNS BAIAP2 ELK3 PEX13 MXI1 SMURF2 UNC13C RTKN ARMC9 SNAI2 ZCCHC14 NPHP1 IL1B COG7 FUT8 CCNE1 GMNN ARL6IP6 SLC33A2 KIAA0319L EAPP SLC20A1 RIF1 OSBP2 MRTFA DYNC2LI1 MTSS2 GALNT6 PHLDB1 KATNIP BCAS3 PXK CBLB TGFBI PAG1 TOM1L1 RASEF KIF21B NUPR1 SLC19A1 MYO19 PLAC8 CENPU TMEM106B TMEM163 RAB9A NRP2 RING1 ZSCAN2 ID3 MAMLD1 CHAF1B ATP2B1 ACP7 SOCS2 TMEM67 SFR1 LANCL1 CCND1 SEMA3C DOCK10 KIAA1217 SH2B3 SLC16A13 COL13A1 ATP2B4 SLC41A2 OSBPL7 NADSYN1 STC1 NQO1 NSD2 LPXN RSPH3 TCP11L2 GSR LYST BCL2L11 ORC1 CHMP1B CEP126 WASHC3 NECTIN1 ENO3 ANOS1 RNF168 SP110 HAUS6 ARHGAP22 CDC6 PARP9 ADAM19 SLC29A3 ANTXR2 FMNL3 SLC35D2 B3GALT5 ZNF358 SYNC GMPR2 TGFBR2 PEAR1 SIPA1L3 TUBA1A MND1 ITPKC H2AC8 BTN3A3 MCMBP SMPX EPHX1 DDIT4 TRPV2 SCG5 PER1 SLFN5 BBS12 F2R SLC43A3 PRSS35 H6PD INPP5F STXBP4 RAD54B CAT RIBC2 PTPN12 ATAT1 CNIH3 ULK1 PXN RASA3 HEG1 TRIO MYO10 TMEM200A DDIAS IDNK REP15 TGFB1 WWC1 TSPAN9 AKAP12 PTGFRN CEBPG ZFYVE28 HMOX1 STAP2 DAAM1 E2F2 SEMA7A EPHX4 PLA2G2F ARL15 SH2D1B SAMD3 ME1 DCLRE1A SLCO4A1 C1S RAD1 NAMPT GCNT3 DBP KDSR ETV1 TOP1 FAM111A NEK6 SMAD9 SPTAN1 MMP2 NLRP3 ZSCAN23 FOXA2 DNER SLBP MCFD2 ZGRF1 RUFY3 POLD4 MALT1 ZNF792 MCTP1 MXD4 EIF5A2 PIK3C2B KRT79 NFIL3 ARL14 ZNF608 ARHGAP10 COQ8B MMS22L STAMBPL1 SAT2 FAM111B BRCA1 DNA2 UBE4B LRSAM1 GBP2 RAD51 EID3 PLXNA1 SLC22A4 OSCP1 BEX3 PC MCL1 PLEKHA2 SMAD6 HSPA14 EPHA4 CXXC5 GABARAPL1 EME1 FRMD4A KCTD18 SEMA3A APH1B ZKSCAN1 IFI35 PIK3R3 DOK4 MORN4 TNFRSF9 RELN USP9X HHIP NUMA1 IL6 B4GALT6 ZNF367 CSTPP1 PIR NLN MPRIP SCN2A CIP2A ARID5B ABHD4 DUSP16 CFAP263 MSANTD2 PLSCR1 DNAJC28 TMEM63B GALT CCDC92 SIRPG KDM5B TIPIN FLVCR2 ABHD11 STING1 DSCC1 LRAT EPB41L4B CDS1 PPARD ZMAT2 ETV4 PREX1 RAD18 LGMN TMUB2 BTG3 DLG1 SPRED3 CLTCL1 GSTM3 SMCHD1 GPX4 TMCC1 SRGAP1 DACT1 NIP7 IFT43 BCLAF3 PDLIM5 SNCAIP DOCK9 OS9 FST COL27A1 TTLL1 SLC8A1 MTMR3 BBS9 SLC50A1 OGFRL1 PODXL DUSP5 TP53 SLC37A1 PTGFR PNRC1 IL1A SLC25A19 STARD10 CDCA7L CGAS KBTBD3 DDX60L CDC42EP3 VPS39 HBEGF ACD MAN2B2 ATXN1 JAG1 ICMT ARL4D IL10RB ALPK1 ANKH HOXB2 IDH1 DRC9 CYB5R2 MOB3B SPATA7 CLMP BTN3A2 TLCD1 BMF RHEBL1 SDCCAG8 PBX1 RFC5 NXPE3 NFKBIA ZNF385B MRAS APOLD1 DKC1 NCEH1 CASP10 EPB41L1 MBNL2 RBBP8 PDCD4 TSPAN31 POLD3 KANSL1L PIH1D2 ASAP3 JARID2 KLHDC2 CTSE BLM FAT4 CAMKK1 PRNP CENPQ RAB27A EXO1 DUSP4 HOOK2 TOE1 PASK CNTNAP1 DLX1 PARP14 GPNMB STAT2 ZKSCAN3 TNIK DNAJB2 CPE YPEL2 CAB39L PCYT2 AUNIP PBXIP1 ADA BTN2A2 EFR3A MAGED2 SAMD15 ZSCAN31 MOSPD1 CD276 PLXNA2 STEAP1 NCAPD3 ZFAND5 ABCF3 SLC16A4 ATP9A PDGFRB PLXNA4 PDE4DIP SYNE3 HTRA1 TEX30 IFT52 RPP25L FBXL2 LMNB1 URB2 FBXO5 PALLD GRK5 LYAR CDT1 NEU1 BAZ2B BCKDHB GNA15 NEMP1 KLHL24 FIGNL1 TMPO MSH6 TSPAN14 RNF115 NRG1 MCM6 WDR76 SMARCD3 BCL2 ING4 DAP MAP4K4 NIBAN2 MLKL NEMP2 TMEM234 EMP1 SYTL2 RFC4 SESN3 PIK3CG GFPT2 BATF3 SLC6A6 SPRED1 PRAME MID1 CHIC2 SLC5A3 CTSK CROT RFC2 TM4SF1 THBS3 KRT18 THBS1 ESM1 GSTA4 SPRY2 IGF1R TPBG FANCB CACNA2D4 DISP1 BRI3BP E2F1 GJA1 SGK1 WDFY2 KIAA1549L CNKSR2 CRABP2 WDHD1 MSH2 PLEKHF1 RNF123 DSE FZD8 EPHA2 KCND1 CDCA7 KLC4 YPEL5 SERINC5 DGCR8 SPTLC3 CLSPN PMM1 TAPBP

Column: pone.0044267.s011.xls-UI12_HGNC-Gene_Symbol
Caption: to the untreated time-matched control (see supporting information [File S1, S2, S3, S4, S5, **S6**)  Differentially expressed genes in HT1080 cells treated with IFN and U0126 for 12 h compared to vehicle treated controls (FDR <0.01). (XLS)  Click here for additional data file
Genes (430): IDO1 OASL IFIT2 SMIM14 MAMLD1 FBXO32 TGFA TMEM204 PGF OAS1 GPBP1 PRNP PER1 STARD4 SLC2A12 OGFR NXPE3 STX17 MYO10 MANSC1 TRAFD1 HOXB2 RTP4 TLE4 ZCCHC2 PRKCD CCND1 CLTCL1 CYTH1 SLC2A14 CERK STIMATE NET1 TNFSF13B PARP10 SH3TC2 GLRX PROSER2 ZKSCAN3 UBE2L6 MACF1 ARHGAP22 FBXO15 FGF5 S100A16 DHX58 ST3GAL6 BCL2L1 RNF115 ATF3 RNF19B MOXD1 TRIM56 PDGFRL RGMB PHLDB2 SLC30A4 GBP5 ADAM19 LY6E TRIM26 IFITM1 PDP2 INPP5F MRTFA N4BP1 SMAD9 SRGAP1 HAS2 DUSP16 SLCO4A1 LIPA TSPAN14 FBLIM1 HDX LPXN IFITM3 PRKAG2 KANSL1L RASSF8 UHRF2 ANKEF1 TGFB3 IFFO2 RSAD2 LGMN EHD1 STAT1 EAPP OAS2 PPARD TM4SF1 PTPN12 TRIM22 MOSMO IL1A HMG20B AOPEP IFI44L PXK TLR4 ELF1 IL6 MBNL2 SPRED2 GCA TMEM62 B4GALT6 SERTAD3 CD47 SNAI1 MCTP1 EIF2AK2 SPRED1 ATOH8 EFR3A RASA3 JAG1 ADAR DACT1 PSMB9 TGFBR1 SLC41A2 RASGRP3 ETV1 IFIT1 MALT1 CALCOCO2 MACIR RNF122 FMO5 PLAUR FZD8 FLT3LG GMPR PRKD2 TFAP2C DNMBP TLK2 WDR25 MCMBP ELK3 IL4R XAF1 ALPK1 APOL2 KIAA1549L IFI35 PHC2 AOAH SLC20A1 MID1 TRIM25 SLC25A37 MX1 HMGA2 ISG20 TRIM21 SWT1 CCN2 ASB1 ID2 CXCL10 PALLD TAP1 NAV3 IFIT3 B3GNT5 ACP7 PTPN22 SLC6A9 TAPBP WNK4 SH3PXD2A ATP10D AHNAK HRH1 PIK3R3 ZNF792 CHIC2 MOV10 TGFBI NR3C1 HIVEP3 FRMD4A ADAMTS9 ISG15 MASTL USP53 IER3 IFI27 NMI SPTLC3 CAMKK1 LNPEP IFI6 TENT5A MAK MAP2 STK17B REP15 CMTR1 IL22RA1 NUMB SCARB2 FUT8 LYST PHF11 SMURF2 BMF OAS3 ASAP2 C1R RIGI UBA7 SH2B3 BTN3A1 NREP SEMA7A PLXNA2 DOCK4 SLC25A28 RFTN1 PARP9 ARL14 SDCCAG8 MMP13 CHST2 HYCC1 ATP2B1 HELZ2 TDRD7 SP140L PABIR3 IFI44 SLC16A4 LAMB3 RGS4 SGK1 IL7 KIAA1217 PODXL AIM2 SAMD9 HFE DDX60 FMNL3 EID3 PDZD2 SPRY4 ANOS1 BTN3A2 BATF2 APOL6 BTC IL1B DUSP10 CXCL8 TMC7 KLF2 ROBO4 HBEGF STAT2 RPS6KC1 GBP4 NEDD4L DHRS9 TRIM38 KIF13A STX1A SLC12A8 DDX60L CASP1 DNPEP IL13RA2 HHIP PTPRE ADGRF5 MICAL2 UNC13C DDIT4 TLR3 DBP TBC1D2B PML TEX30 BTN3A3 TTC39B GIMAP2 SLC2A3 SHANK1 APOL1 RELN EMP1 PAG1 FZD7 OTUD7B CD5L HHIPL2 APOLD1 EIF2B2 IFI16 RBMS1 USP18 ANKFY1 NUB1 AKAP12 GFPT2 JADE2 PPFIBP1 SYNPO2 FAM76A IL15 SHOX2 HLA-F MMP7 MSANTD2 MDFI PNPT1 SPRY2 FOXD1 TGFBR2 CMPK2 PLSCR1 PARP12 CASP10 PSMB8 FAM43A TRIM14 SP100 SP110 EPHA2 PSD4 DOCK10 VNN1 CDH18 BRINP2 ID3 ZNFX1 CYP2J2 SOCS2 NLRC5 PRDM8 SVIL APOL3 RIN2 ANKH BCL2 FMR1 ANTXR2 TMEM140 ESM1 CNIH3 IFIT5 PSD3 GBP2 IFI30 TNFAIP3 WHAMM MYO18B GLT8D2 CASP7 RNF152 GBP3 LAP3 DNAJB4 CDKN1B MRGPRX4 ING2 SLFN5 GTPBP2 RUBCN PARP14 CSGALNACT2 SAMD9L CNP HDAC6 DUSP5 SMAD6 ETV5 C1D IFIH1 DOCK9 CXCL11 PIK3CG MFSD12 MX2 RBM43 ZSCAN31 TMEM200A CD109 SIDT1 ARRDC3 TLCD1 ZFYVE26 EIF5A2 NLRP3 EXOSC4 PHACTR4 ZHX3 MCL1 XRN1 DUSP4 WWTR1 DGLUCY APOBEC3F KBTBD8 STARD13 CCDC77 C1S IL15RA AGO2 HERC5 ARID5B SERTAD4 TRIM5 PSME1 CDC42EP2 HERC6 S1PR1 MARS2 LTBP2 TNFSF10 NFIL3 STAMBPL1 ZBTB38 MAGEB2 GALT IRF9 LGALS3BP

Column: pone.0044267.s011.xls-HGNC-ADAM19
Genes (474): IFI30 DDIT4 CHST2 ZNFX1 MRGPRX4 PTPN12 PTX3 PIK3CG IL6 CEP170 TLCD1 PDZD2 TNFSF10 RASA3 IFI27 TGFBR1 LIF DNAJC6 AOAH IL15 TAP1 HMG20B PABIR3 OTUD7B PDGFRL RNF122 IL15RA SLC20A1 IFIT3 TGFA SH3TC2 AQP7 MYO18B LNPEP LGMN RSAD2 JAG1 IFITM1 MX2 FRMD4A VAMP1 MANSC1 MOXD1 ANKFY1 SLC6A9 IFIT1 DNPEP ZBTB38 STX17 PALM2AKAP2 RTP4 IDO1 LYST CYP2J2 CNP ZSCAN31 ANKH LAT IFI16 CD109 ISG20 PPARD RFX8 HHIP HDAC6 HSPA1B NREP S1PR1 PIK3R3 STARD4 BMF UHRF2 TTC39B TRIM56 CDC42EP2 RGS4 SP100 DGLUCY SMURF2 PTPN22 IRF9 CMPK2 S100A16 SAMHD1 CSGALNACT2 FZD8 GFPT2 MYO10 LAP3 FLT3LG CD5L TRIM5 ATF3 OASL SMIM14 ATP2B1 SLC2A12 BATF2 WHAMM SHFL FBXO15 SLC2A3 EAPP SNAI1 NUB1 FAM43A JADE2 PAG1 PSME1 NLRP3 DUSP10 LTBP2 MARS2 PLAUR CCND1 SCARB2 HLA-A ELK3 RIN2 CDK17 CPT1B TLK2 GMPR IFFO2 N4BP1 ARHGAP22 CASP10 HLA-G APOL6 GLT8D2 SHANK1 PSD3 HYCC1 CD47 CYTH1 ENC1 MASTL RASGRP3 SHOX2 TMEM140 HLA-B GTPBP2 RNF19B ZCCHC2 PSMB8 EIF2AK2 APOLD1 HAS2 APOL3 IL1B ZNF436 RASA4 MOB3C FBLIM1 SLC12A8 HMGA2 TLR3 RPS6KC1 RNF152 INPP5F PNPT1 FZD7 TRIM14 DHX58 SLC30A4 MX1 IFIT5 TNFAIP3 TSPAN14 RNF115 EHD1 CDK15 ADAMTS9 APOBEC3F BRINP2 HSPA1A SLCO4A1 IL4R TRIM26 DDX60L IFITM3 RBMS1 AHNAK PODXL BCL2 C1D HRH1 PRDM8 TRAFD1 HHIPL2 EIF5A2 TMC7 FMNL3 MMP7 HERC6 LRRTM2 SLC16A4 TRANK1 SIDT1 SPTLC3 TGFBR2 UBE2L6 EPHA2 APOL1 ROBO4 EXOSC4 CDH18 WNK4 MCL1 MRTFA BTN3A3 IL13RA2 DOCK9 SPRED1 IL7 RIGI TRIM34 GBP4 MAK TAPBP AGO2 SLC25A37 RBM43 BTN3A2 CXCL8 PHACTR4 PLXNA2 PPM1F SAMD9L USP53 TGFBI ID2 SLC25A28 SERTAD3 SMAD6 SLFN5 HERC5 TEX30 BTN3A1 CHIC2 DNAJB4 FOXD1 NR3C1 SPRY4 CXCL10 RNF213 MOSMO SRGAP1 KMO GBP3 SVIL PARP14 TAP2 GLRX DUSP5 MACF1 SPRED2 ARID5B TBC1D3 TRIM22 CDKN1B CXCL11 GPBP1 KANSL1L ARL14 IFI35 CCN2 UNC13C GIMAP2 MDFI EFR3A SP110 IFI44 IFIT2 FMR1 ISG15 NFIL3 NAV3 ANTXR2 RFTN1 CMTR1 TMEM200A SH2B3 SLC41A2 DBP KIAA1549L PPM1K NEDD4L SLC35E4 FAM76A DUSP16 NXPE3 STARD5 ASAP2 MCMBP RELN PARP10 UBASH3B EMP1 CNIH3 SMAGP DHRS9 DNMBP FGF5 PSD4 DOCK10 EIF2B2 MBNL2 C1S H4C14 LAMB3 GCA BST2 LPXN RASSF8 OAS3 PHLDB2 PGF PLSCR1 MFSD12 BTC REP15 TRIM21 SOCS2 GBP1 TRIM25 ANKEF1 DTX3L SLC2A14 TNFSF13B PARP9 TM4SF1 KIF13A MID1 NLRC5 LY6E ADAR TDRD7 GALT B3GNT5 TMEM229B MAP2 PXK NET1 IFI44L MMP13 AIM2 ST3GAL6 CERK HOXB2 ALPK1 BCL2L1 CLTCL1 AKAP12 PALLD ATOH8 WDR25 SH3PXD2A ADGRF5 STAT2 OAS2 XRN1 TLR4 SPRY2 ASB1 STAT1 TMEM62 PDP2 LGALS9 SMAD9 MICAL2 RGMB DDX60 SDCCAG8 PARP12 MAGEB2 CAMKK1 MSANTD2 MACIR FRG2 LIPA STX1A SGK1 STARD13 PPFIBP1 UBA7 OAS1 MCTP1 B4GALT6 GBP2 PRKAG2 IFIH1 FBXW10 IER3 HFE CALCOCO2 HLA-C KBTBD8 DACT1 TENT5A FUT8 FMO5 PTPRE SP140L XAF1 ZHX3 TMEM204 MOV10 ATP10D ELF1 DUSP4 STIMATE PRKCD TRIM38 TFAP2C PER1 ARHGAP31 PHF11 SERTAD4 SEMA7A SYNPO2 STK17B APOBEC3G FBXO32 ETV1 PSMB9 IFI6 IL22RA1 GBP5 ANOS1 SAMD9 PLAU LGALS3BP OGFR HDX HIVEP3 SWT1 PRNP ZNF792 WWTR1 DOCK4 PRKD2 SLC15A3 STAMBPL1 ID3 HLA-DOB CCDC77 ETV5 IL1A VNN1 TLE4 MALT1 ESM1 KLF2 HLA-E MAMLD1 ING2 C1R APOL2 TGFB3 CASP7 TMEM106A PML TBC1D2B ZFYVE26 HBEGF PROSER2 USP18 KIAA1217 NMI ZKSCAN3 ARRDC3 NUMB PHC2

Column: pone.0044267.s004.docx-0-6h
Caption: at 6 hours, and 26 genes at 12 hours, in the two experimental groups (**Table S3**)  Genes significantly upregulated by IFN treatment in SKOV3 cells at 6 h and by combined IFN/U0126 treatment in HT0180 cells but not IFN treatment alone. (DOCX)  Click here for additional data file
Genes (32): TRIM14 SHISA5 DNPEP APOL1 UNC93B1 NLRC5 GIMAP2 IFI16 LGALS9 RTP4 AIM2 MOV10 IFI30 PPM1K IFI44 TRAFD1 PARP10 TMEM140 UBA7 BTN3A3 IFIT3 HELZ2 CNP SLFN5 APOBEC3F TRIM6 BTN3A1 BTN3A2 PSME2 MAP2 CXCL10 DGLUCY

Column: pone.0044267.s004.docx-0-12h
Genes (24): IFIT2 TRAFD1 IFI44 IFI30 BTN3A1 IDO1 DGLUCY SP140L GTPBP2 RPS6KC1 KIAA1217 PRKD2 MAP2 ELF1 ZFYVE26 CNP NUB1 ZCCHC2 CASP7 APOBEC3F BTN3A2 DNPEP GMPR MOV10

Column: pone.0044267.s007.xls-tt_I12p01-Gene_Symbol
Caption: statistically increased expression compared to the untreated time-matched control (see supporting information [File S1, **S2**)  Differentially expressed genes in HT1080 cells treated with IFN for 12 h compared to vehicle treated controls (FDR <0.01). (XLS)  Click here for additional data file
Genes (118): ISG15 CMPK2 CMTR1 APOL6 GBP2 ANKFY1 IFIH1 HLA-F PARP14 TNFSF13B RIGI LGALS3BP N4BP1 TRIM14 CERK PNPT1 XRN1 APOL1 UBE2L6 IFI6 NMI CYTH1 SLC25A28 OAS2 MX1 TRIM22 ADAR GBP4 FLT3LG EDARADD GCA TMEM62 IRF9 UBA7 IFI27 PABIR3 GBP5 OAS1 GIMAP2 IFI16 EIF2AK2 TAP1 ISG20 MX2 GBP3 DDX60L TNFSF10 RSAD2 STAT2 IFIT1 XAF1 PDZD2 TDRD7 IL7 SP100 SAMD9 TRIM5 PDGFRL LY6E LGALS9 CXCL10 AIM2 PHF11 SLFN5 TENT5A CD47 IFITM3 HERC6 PML OGFR LAP3 IL15RA TMEM140 IFI44L STAT1 PSMB8 HELZ2 TTC39B PLSCR1 TRIM26 CYP2J2 PARP12 SP110 APOL3 APOL2 RTP4 CHMP5 RASGRP3 HERC5 IFITM1 IFI35 TRIM38 DHX58 BTN3A3 IFIT5 PARP9 RNF19B CASP1 USP18 SAMD9L OAS3 DDX60 NLRC5 IFIT3 CXCL11 BATF2 C1R TRIM21 HDX THEMIS2 PARP10 C3AR1 PSMB9 TAPBP TRIM25 ZNFX1 TLR3 OASL

Column: pone.0044267.s007.xls-HGNC-ADAR
Genes (132): TENT5A FLT3LG SLC15A3 SP110 OAS1 SAMHD1 DHX58 TMEM62 IFIT5 HFE PSMB8 UBA7 TRIM14 C1R PHF11 IL7 PLSCR1 OAS3 PPM1K TRIM26 PML GBP2 HLA-C TAP2 C3AR1 TRIM21 STAT1 RTP4 IFI6 RSAD2 LGALS9 GIMAP2 APOL6 LY6E TLR3 PSMB9 GBP3 IL15RA RNF19B HLA-A NLRC5 GCA TAP1 LAP3 IRF9 TRIM5 N4BP1 TRIM25 CMPK2 CMTR1 RASGRP3 PARP9 DDX60L OGFR XRN1 IFI35 AIM2 GBP5 DDX60 HDX APOL3 TRANK1 APOL1 SLC25A28 UBE2L6 CYTH1 MX2 OAS2 SLFN5 BTN3A3 HERC5 ANKFY1 PDZD2 PNPT1 CERK EDARADD GBP4 STAT2 PARP14 EIF2AK2 CXCL10 NMI IFIT3 SAMD9L SAMD9 HLA-G CD47 HLA-B SHFL ISG15 TAPBP TDRD7 MX1 PARP12 KMO CXCL11 GBP1 PABIR3 IFI27 RNF213 ISG20 HLA-E USP18 TNFSF10 BATF2 TRIM38 TRIM22 OASL CHMP5 TNFSF13B APOL2 ZNFX1 IFITM1 CYP2J2 THEMIS2 IFI16 TRIM34 XAF1 RIGI IFI44L LGALS3BP DTX3L IFIH1 IFIT1 SP100 TTC39B IFITM3 TMEM140 HERC6 PARP10 BST2 PDGFRL

Column: pone.0044267.s005.docx-0-Gene_name
Caption: the no template control wells. The efficiency of each primer set is shown in **Table S4**  Sequence, amplicon size and effieciencies of qPCR primers. (DOCX)  Click here for additional data file
Genes (8): MAP2 BTN3A3 MMP7 GBP2 STAT2 ID2 IFIT2 GAPDH
